Gene lists read by software from the paper's tables and supplementary files (Rummagene). Names were converted to human gene symbols, whatever the organism studied; row order is not kept.

Genes (2364): AAAS, AAGAB, AAK1, AAMP, AAR2, AARS1, AARSD1, ABCC1, ABCD3, ABCE1, ABCF1, ABCF2, ABL1, ABL2, ABR, ABRAXAS2, ACACA, ACAD10, ACAD9, ACADM, ACADS, ACADSB, ACADVL, ACAP1, ACBD3, ACIN1, ACLY, ACOT7, ACOX3, ACTB, ACTL6A, ACTN1, ACTN4, ACTR10, ACTR1A, ACTR2, ACTR3, ACTR6, ACVR1, ACVR1B, ACVR2B, ADA, ADAR, ADD1, ADD3, ADH5, ADK, ADNP, ADPGK, ADSL, ADSS2, AEBP1, AFF1, AFF4, AFG2A, AFG2B, AFG3L2, AGK, AGPS, AGTPBP1, AHCTF1, AHCY, AHCYL1, AHSA1, AHSG, AIFM1, AIMP1, AIMP2, AIP, AKAP8, AKAP8L, AKAP9, AKR1B1, AKT1, AKT2, ALB, ALDH18A1, ALDH1B1, ALDH3A2, ALDH9A1, ALDOA, ALG1, ALG3, ALYREF, AMPD2, ANAPC1, ANAPC10, ANAPC4, ANAPC5, ANAPC7, ANKFY1, ANKHD1, ANKMY2, ANKRD13A, ANKRD17, ANKRD28, ANKRD44, ANKRD52, ANP32A, ANP32B, ANP32E, ANXA2, ANXA6, ANXA7, AP1B1, AP1G1, AP1M1, AP2A1, AP2A2, AP2B1, AP2M1, AP2S1, AP3B1, AP3D1, AP3S1, APEH, API5, APIP, APOB, APPL1, APRT, AQR, ARB2A, ARCN1, ARFGEF1, ARFGEF2, ARGLU1, ARHGAP1, ARHGAP17, ARHGAP45, ARHGDIA, ARHGDIB, ARHGEF1, ARHGEF2, ARHGEF6, ARHGEF7, ARID1A, ARID1B, ARID2, ARIH1, ARIH2, ARL14EP, ARMC6, ARMC8, ARPC1B, ARPC2, ARPC3, ARPC4, ARPC5, ASAH1, ASF1A, ASH2L, ASMTL, ATAD1, ATAD3A, ATG12, ATG3, ATIC, ATL3, ATP1A1, ATP1B3, ATP2A2, ATP2A3, ATP5F1A, ATP5F1B, ATP5F1C, ATP5ME, ATP5MF, ATP5MG, ATP5MJ, ATP5PB, ATP5PD, ATP5PO, ATP6AP1, ATP6V0A1, ATP6V0A2, ATP6V0D1, ATP6V1A, ATP6V1B2, ATP6V1C1, ATP6V1D, ATP6V1E1, ATP6V1F, ATP6V1H, ATRX, ATXN10, ATXN2L, AURKA, AURKB, AZGP1, AZI2, B3GALT6, BABAM1, BABAM2, BAG2, BAG6, BANF1, BAZ1A, BAZ1B, BCAP31, BCAS2, BCAT1, BCCIP, BCKDHA, BCKDHB, BCL11B, BCL7A, BCLAF1, BDH1, BECN1, BICD1, BICD2, BIRC6, BLK, BLMH, BLOC1S1, BLOC1S2, BLOC1S5, BMP2K, BMPR1A, BMPR2, BMS1, BOP1, BORCS5, BRAF, BRAT1, BRCC3, BRD4, BRD7, BRI3BP, BRK1, BRSK1, BRSK2, BSG, BTAF1, BTF3, BTF3L4, BUB1, BUB3, BUD13, BYSL, BZW1, BZW2, C17orf75, C1QBP, C2CD5, CA8, CAB39, CABLES2, CACYBP, CAD, CALCOCO2, CALM1, CALR, CALU, CAMK1D, CAMK2D, CAMK2G, CAMK4, CAMKK1, CAMKK2, CAND1, CANX, CAP1, CAPN1, CAPNS1, CAPRIN1, CAPZA1, CAPZA2, CAPZB, CARM1, CARMIL2, CARS1, CASC3, CASP14, CASP3, CAT, CBLL1, CBX1, CBX3, CBX5, CC2D1A, CCAR1, CCAR2, CCDC12, CCDC167, CCDC47, CCDC6, CCDC91, CCDC97, CCNA2, CCNB1, CCNB2, CCNC, CCNE2, CCNH, CCNK, CCNL1, CCNT1, CCNT2, CCT2, CCT3, CCT4, CCT5, CCT6A, CCT7, CCT8, CD2, CD3D, CD3E, CD3G, CD4, CD47, CD5, CDC123, CDC16, CDC23, CDC27, CDC37, CDC40, CDC42, CDC42BPA, CDC45, CDC5L, CDC7, CDC73, CDIPT, CDK1, CDK10, CDK11B, CDK12, CDK13, CDK16, CDK17, CDK18, CDK2, CDK5, CDK5RAP3, CDK6, CDK7, CDK8, CDK9, CDKL5, CDKN2AIP, CDYL, CEBPZ, CENPB, CEP131, CEPT1, CERT1, CETN2, CETN3, CFL1, CGN, CHAF1B, CHAMP1, CHCHD2, CHCHD3, CHD1L, CHD4, CHD8, CHEK1, CHEK2, CHI3L2, CHMP2A, CHMP4A, CHMP4B, CHORDC1, CHRAC1, CHUK, CIAO1, CIAO2B, CIAPIN1, CIP2A, CISD1, CIT, CKAP4, CKAP5, CLIC1, CLIP1, CLK1, CLK2, CLK4, CLNS1A, CLP1, CLPB, CLPTM1L, CLPX, CLTA, CLTB, CLTC, CLUH, CMTM3, CNBP, CNDP2, CNN2, CNOT1, CNOT10, CNOT2, CNOT6L, CNOT7, CNOT9, CNP, CNPY2, CNPY3, COG1, COMMD2, COMMD3, COMMD4, COPA, COPB1, COPB2, COPE, COPG1, COPG2, COPS2, COPS3, COPS4, COPS5, COPS6, COPS7A, COPS7B, COPS8, COQ8A, COQ8B, CORO1A, CORO1C, CORO7, COX4I1, COX5A, COX5B, COX6C, COX7C, COXFA4, CPNE1, CPOX, CPSF1, CPSF2, CPSF3, CPSF4, CPSF6, CPSF7, CPT1A, CPVL, CRBN, CRLF3, CRNKL1, CRTAP, CRYBG1, CSDE1, CSE1L, CSK, CSN1S1, CSNK1A1, CSNK1D, CSNK1E, CSNK1G1, CSNK2A1, CSNK2A2, CSNK2B, CSTB, CSTF1, CSTF2, CSTF3, CTBP1, CTCF, CTDP1, CTDSPL2, CTNNBL1, CTPS1, CTR9, CTSA, CTSB, CTSC, CTSD, CUL1, CUL2, CUL3, CUL4A, CUL4B, CUL5, CUTA, CWC22, CXXC1, CYB5A, CYB5B, CYC1, CYFIP1, DAAM1, DAP3, DARS1, DAXX, DBNL, DBR1, DCAF1, DCAF11, DCAF7, DCD, DCK, DCP1A, DCPS, DCTN1, DCTN2, DCTN3, DCTN4, DCTN5, DCTPP1, DDB1, DDHD1, DDOST, DDR1, DDX1, DDX18, DDX19A, DDX21, DDX23, DDX24, DDX39A, DDX39B, DDX3X, DDX41, DDX42, DDX46, DDX5, DDX6, DEF6, DEK, DENND10, DERA, DFFA, DGKA, DHCR24, DHCR7, DHPS, DHRS4, DHX15, DHX16, DHX30, DHX37, DHX38, DHX9, DIABLO, DIAPH1, DIMT1, DIS3, DKC1, DLAT, DLD, DLST, DMAC2, DMAP1, DNAAF10, DNAAF5, DNAJA1, DNAJA2, DNAJA3, DNAJB11, DNAJB12, DNAJB14, DNAJB6, DNAJC13, DNAJC19, DNAJC3, DNAJC7, DNAJC9, DNM1L, DNM2, DNMT1, DNMT3A, DOCK2, DPF2, DPM1, DPP3, DPP9, DPYSL2, DR1, DRG1, DRG2, DSC1, DSG1, DSP, DTL, DUT, DYNC1H1, DYNC1I2, DYNC1LI1, DYNLL1, DYNLT1, DYRK1A, DYRK1B, DYRK2, E2F3, ECH1, ECI2, EDC4, EEA1, EED, EEF1A1, EEF1B2, EEF1D, EEF1E1, EEF1G, EEF2, EFL1, EFTUD2, EHD1, EHMT1, EIF1AX, EIF2AK1, EIF2AK3, EIF2AK4, EIF2B1, EIF2B2, EIF2B3, EIF2B4, EIF2S1, EIF2S2, EIF2S3, EIF3A, EIF3B, EIF3C, EIF3D, EIF3E, EIF3F, EIF3G, EIF3H, EIF3I, EIF3J, EIF3K, EIF3L, EIF3M, EIF4A1, EIF4A2, EIF4A3, EIF4B, EIF4E, EIF4G1, EIF4G2, EIF5, EIF5A, EIF5B, EIF6, EIPR1, ELAVL1, ELL, ELMO1, ELOB, ELOC, ELOVL4, ELP1, ELP2, ELP3, EMC1, EMC10, EMC7, EMC8, ENO1, ENO2, ENY2, EPB41, EPDR1, EPHA3, EPHB2, EPHB6, EPHX2, EPRS1, EPS15, EPS15L1, ERAP1, ERAP2, ERBIN, ERC1, ERCC2, ERCC6L, ERGIC1, ERICH1, ERLEC1, ERLIN1, ERLIN2, ERN1, ERO1A, ERP29, ERP44, ESF1, ESYT1, ESYT2, ETF1, EWSR1, EXOC1, EXOC2, EXOC3, EXOC4, EXOC5, EXOC7, EXOSC1, EXOSC10, EXOSC2, EXOSC3, EXOSC4, EXOSC5, EXOSC6, EXOSC7, EXOSC8, EXOSC9, EZH2, EZR, FABP5, FADS1, FADS2, FAF1, FAF2, FAM110C, FAM111B, FAM117B, FAM120A, FAM120C, FAM222B, FAM91A1, FANCD2, FANCI, FAR1, FARSA, FARSB, FASN, FBL, FBXO3, FBXO38, FDFT1, FDPS, FECH, FEN1, FER, FERMT3, FGFR1, FGFR1OP2, FHIP2A, FIBP, FIG4, FIP1L1, FKBP15, FKBP4, FKBP8, FLAD1, FLII, FLNA, FLNB, FLOT1, FLOT2, FMNL1, FN3KRP, FNBP1, FNBP4, FNTA, FRYL, FTH1, FTO, FUBP1, FXR1, FYB1, FYN, G3BP1, G3BP2, G6PD, GAK, GALK1, GALNT2, GANAB, GAPDH, GAPVD1, GART, GATAD2A, GATAD2B, GBF1, GCAT, GCDH, GCN1, GDI1, GEMIN2, GEMIN4, GEMIN5, GET3, GFM1, GFPT1, GGH, GID8, GINS1, GINS2, GINS3, GINS4, GIT1, GIT2, GLB1, GLG1, GLRX3, GLS, GLUD1, GLUL, GMDS, GMFG, GMPS, GNA11, GNAI2, GNAI3, GNAQ, GNAS, GNB1, GNB2, GNE, GNG5, GNL1, GNPDA1, GNS, GOLGA2, GOLGA3, GOLGA4, GOLGB1, GON7, GPHN, GPI, GPN1, GPS1, GPS2, GRK2, GRK3, GRPEL1, GRSF1, GRWD1, GSK3A, GSK3B, GSKIP, GSN, GSPT1, GSR, GSS, GTF2A1, GTF2A2, GTF2I, GTF3C1, GTF3C3, GTF3C4, GTF3C5, GTPBP4, H1-2, H1-5, HACD2, HACD3, HADHA, HADHB, HARS1, HASPIN, HAT1, HAUS3, HAUS4, HAUS5, HAX1, HBB, HBG2, HCFC1, HDAC1, HDAC10, HDAC2, HDAC3, HDAC6, HDGF, HDIP1, HDLBP, HEATR1, HECTD4, HELLS, HERC2, HEXA, HEXB, HEXIM1, HINT1, HIPK1, HIPK2, HIPK3, HK1, HK2, HLA-C, HLTF, HM13, HMG20A, HMGB1, HMGB2, HMGB3, HMGCS1, HMGN5, HMOX2, HNRNPA2B1, HNRNPA3, HNRNPAB, HNRNPC, HNRNPD, HNRNPDL, HNRNPF, HNRNPH1, HNRNPH2, HNRNPH3, HNRNPK, HNRNPL, HNRNPM, HNRNPR, HNRNPU, HNRNPUL1, HNRNPUL2, HOOK3, HP1BP3, HS2ST1, HSD17B10, HSD17B11, HSD17B12, HSD17B4, HSD17B7, HSP90AA1, HSP90AB1, HSP90B1, HSPA14, HSPA1A, HSPA4, HSPA4L, HSPA5, HSPA8, HSPA9, HSPBP1, HSPD1, HSPE1, HSPH1, HTATSF1, HUS1, HUWE1, HYOU1, HYPK, IARS1, IARS2, ICAM2, IDE, IDH2, IDH3A, IDH3B, IFI16, IFI35, IFT122, IFT56, IGBP1, IGF1R, IGF2R, IKBKB, IKBKE, ILF2, ILF3, ILK, IMMT, IMPA1, IMPDH2, ING1, INO80C, INSR, INTS10, INTS13, INTS14, INTS4, IPMK, IPO11, IPO4, IPO5, IPO7, IPO8, IPO9, IQGAP1, IQGAP2, IRAK1, IRAK4, IRGQ, ISG15, ISOC1, ISOC2, ISY1, ITGA4, ITGAL, ITGB1, ITGB2, ITK, ITPR2, JAK1, JAK3, JMJD1C, KANSL2, KARS1, KAT7, KBTBD7, KCNAB2, KDELR1, KDM1A, KDM2A, KDM3B, KHDRBS1, KHSRP, KIF11, KIF15, KIF21B, KIF2A, KIF2C, KIF3B, KIF4A, KIF5B, KLC1, KLC4, KLHDC4, KNSTRN, KPNA1, KPNA2, KPNA3, KPNA4, KPNA6, KPNB1, KPTN, KRT10, KRT13, KRT14, KRT18, KRT19, KRT2, KRT4, KRT5, KRT8, KTN1, LAGE3, LAMTOR1, LAMTOR2, LAMTOR3, LAP3, LARS1, LAS1L, LATS1, LATS2, LBR, LCK, LCP1, LDHA, LDHB, LEO1, LETM1, LETMD1, LGALS3BP, LIG1, LIG3, LIG4, LIMK1, LIMK2, LIMS1, LIPA, LMAN1, LMAN2, LMNB1, LMNB2, LOC102724594, LONP1, LPCAT1, LPCAT3, LPXN, LRBA, LRPPRC, LRRC40, LRRC59, LRRFIP1, LSG1, LSM12, LSM2, LSM3, LSM4, LSM6, LSM7, LSM8, LTA4H, LUC7L2, LUC7L3, LUZP1, LZTFL1, M6PR, MACF1, MAD1L1, MAD2L1, MAD2L2, MADD, MAEA, MAGED2, MAGOHB, MAGT1, MAIP1, MAN1B1, MAP1A, MAP1S, MAP2K1, MAP2K2, MAP2K3, MAP2K4, MAP2K5, MAP2K6, MAP3K1, MAP3K11, MAP3K12, MAP3K2, MAP3K20, MAP3K21, MAP3K3, MAP3K4, MAP3K5, MAP3K7, MAP3K9, MAP4K1, MAP4K2, MAP4K3, MAP4K4, MAP4K5, MAPK1, MAPK11, MAPK14, MAPK3, MAPK6, MAPK7, MAPK8, MAPK9, MAPKAPK3, MAPRE2, MARCKSL1, MARK2, MARK3, MARK4, MAST3, MASTL, MAT2A, MAT2B, MATR3, MAX, MBD2, MBD3, MCM2, MCM3, MCM3AP, MCM4, MCM5, MCM6, MCM7, MCMBP, MCTS1, MDC1, MDH1, MDH2, MDN1, ME2, MEAF6, MED1, MED10, MED12, MED14, MED16, MED17, MED20, MED22, MED23, MED24, MED27, MED28, MED8, MELK, MERTK, MESD, METTL16, MFN1, MGA, MGAT2, MIA3, MICOS13, MIER1, MINK1, MIS18A, MKLN1, MKNK1, MKNK2, MKRN2, MLEC, MLH1, MLLT11, MMS19, MMUT, MOB1B, MOB2, MOB4, MORF4L1, MOV10, MPC2, MPDU1, MRE11, MRGBP, MRPL12, MRPL13, MRPL19, MRPL3, MRPL37, MRPL39, MRPL4, MRPL41, MRPL44, MRPL45, MRPL47, MRPL48, MRPL49, MRPL58, MRPS10, MRPS11, MRPS17, MRPS18B, MRPS2, MRPS22, MRPS23, MRPS24, MRPS25, MRPS26, MRPS27, MRPS28, MRPS31, MRPS33, MRPS35, MRPS6, MRPS7, MRPS9, MSI2, MSN, MSTO1, MT-CO2, MTA1, MTA2, MTA3, MTCH2, MTHFD1, MTOR, MTPAP, MTREX, MYBBP1A, MYC, MYL12B, MYL6B, MYO18A, MYO5A, MYO7B, MZB1, NAA10, NAA15, NAA35, NADSYN1, NAGK, NAMPT, NAP1L1, NAP1L4, NAPA, NAPG, NARS1, NASP, NAT10, NBAS, NCAPD2, NCAPD3, NCAPG, NCAPG2, NCAPH, NCBP1, NCBP2, NCKAP1L, NCLN, NCOA7, NCSTN, NDUFA6, NDUFA7, NDUFAF1, NDUFB3, NDUFB4, NDUFS1, NDUFS2, NDUFS3, NDUFS8, NDUFV1, NDUFV2, NECAP2, NEK1, NEK2, NEK7, NEK9, NELFB, NELFCD, NELFE, NF1, NFKB1, NFS1, NFYC, NHERF1, NHLRC2, NHP2, NIP7, NIPSNAP1, NIPSNAP2, NISCH, NLK, NME2, NME4, NMI, NMRAL1, NMT1, NOC3L, NOC4L, NOL10, NOL11, NOMO2, NONO, NOP10, NOP2, NOP56, NOP58, NPEPPS, NPLOC4, NPM1, NPM3, NQO1, NQO2, NRDC, NSF, NSFL1C, NSMAF, NSMCE1, NSMCE2, NSMCE4A, NSUN2, NSUN4, NSUN5, NT5C2, NT5DC2, NUBP2, NUCB2, NUCLEOLIN, NUDC, NUDCD1, NUDT14, NUDT21, NUDT5, NUF2, NUMA1, NUP107, NUP133, NUP155, NUP160, NUP188, NUP205, NUP210, NUP214, NUP37, NUP43, NUP54, NUP58, NUP62, NUP85, NUP88, NUP93, NUP98, NXF1, OAS2, OCIAD1, OCIAD2, OGA, OGDH, OGFOD1, OGFR, OGT, OMA1, OPA1, ORC5, OSBP, OSBPL11, OSBPL8, OSGEP, OSTF1, OXSR1, P3H3, P4HA1, P4HB, PA2G4, PABPC1, PABPC4, PABPN1, PACSIN2, PAF1, PAFAH1B1, PAFAH1B3, PAG1, PAICS, PAK1, PAK2, PAK4, PANK4, PAPOLA, PAPSS1, PARN, PARP1, PARP10, PARP14, PARP16, PARP2, PARP9, PARVG, PASK, PBK, PBRM1, PCBP1, PCBP2, PCGF3, PCGF5, PCID2, PCNA, PDAP1, PDCD10, PDCD4, PDCD5, PDCD6IP, PDCL3, PDE12, PDE7A, PDHA1, PDHB, PDIA3, PDIA4, PDIA6, PDIK1L, PDPK1, PDPR, PDS5A, PDS5B, PDXDC1, PDXK, PELO, PES1, PEX11B, PEX14, PEX19, PEX3, PEX5, PFAS, PFDN1, PFDN2, PFDN4, PFDN5, PFDN6, PFKL, PFKP, PFN1, PGAM1, PGAM5, PGD, PGRMC1, PHB1, PHB2, PHF5A, PHF6, PHGDH, PHIP, PHKA2, PHKG2, PIGT, PIH1D1, PIK3C3, PIK3R1, PIK3R4, PIKFYVE, PIP4K2A, PIP4K2C, PITHD1, PITPNB, PKM, PKMYT1, PKN1, PKN2, PLCG1, PLEC, PLK1, PLK4, PLRG1, PM20D2, PML, PNKP, PNN, PNP, PNPLA6, PNPT1, POGZ, POLA1, POLD1, POLD2, POLE3, POLR1A, POLR1B, POLR1C, POLR1D, POLR1E, POLR2A, POLR2B, POLR2C, POLR2D, POLR2E, POLR2F, POLR2G, POLR2H, POLR2I, POLR2J, POLR2L, POLR3A, POLR3B, POLR3C, POLR3D, POLR3F, POMP, POP1, POP7, POR, PPA1, PPAN, PPAT, PPIB, PPID, PPIE, PPIH, PPM1A, PPM1B, PPM1F, PPM1G, PPME1, PPP1CA, PPP1CB, PPP1CC, PPP1R12A, PPP1R7, PPP2CA, PPP2R1A, PPP2R1B, PPP2R2A, PPP2R5C, PPP2R5D, PPP3CB, PPP3CC, PPP3R1, PPP4C, PPP4R2, PPP4R3A, PPP4R3B, PPP5C, PPP6C, PPP6R1, PPP6R3, PPT1, PPTC7, PRCP, PRDX1, PRDX2, PRDX3, PRDX4, PREB, PREP, PREPL, PRIM1, PRKAA1, PRKAB1, PRKAB2, PRKACA, PRKACB, PRKAG1, PRKAG2, PRKAR1A, PRKAR2A, PRKAR2B, PRKCA, PRKCB, PRKCD, PRKCH, PRKCQ, PRKCSH, PRKD2, PRKD3, PRKDC, PRKRA, PRKX, PRMT1, PRMT3, PRMT5, PRPF19, PRPF3, PRPF38A, PRPF4, PRPF40A, PRPF6, PRPF8, PRPS1, PSAP, PSIP1, PSMA1, PSMA2, PSMA3, PSMA4, PSMA5, PSMA6, PSMA7, PSMB1, PSMB10, PSMB2, PSMB3, PSMB4, PSMB5, PSMB6, PSMB7, PSMB8, PSMB9, PSMC1, PSMC2, PSMC3, PSMC4, PSMC5, PSMC6, PSMD1, PSMD10, PSMD11, PSMD12, PSMD13, PSMD14, PSMD2, PSMD3, PSMD4, PSMD5, PSMD6, PSMD7, PSMD9, PSME1, PSME2, PSME3, PSMF1, PSMG1, PSMG2, PSPC1, PTAR1, PTBP3, PTCD3, PTDSS1, PTGES3, PTK2, PTK2B, PTMA, PTPN1, PTPN11, PTPRC, PTPRK, PTRH2, PUF60, PURA, PURB, PWP1, PWP2, PYCR1, PYCR2, QRSL1, RAB11A, RAB11B, RAB14, RAB18, RAB1B, RAB28, RAB3GAP1, RAB3GAP2, RAB5C, RABGGTA, RABGGTB, RABL3, RAC2, RAD21, RAD23A, RAD50, RAD54L2, RAF1, RALGAPA1, RALGAPB, RAN, RANBP1, RANBP2, RANBP3, RANBP9, RANGAP1, RAP1GAP2, RAP1GDS1, RAP2B, RAPGEF6, RARS1, RASGRP1, RASSF2, RASSF5, RB1, RBBP4, RBBP5, RBBP7, RBM10, RBM17, RBM19, RBM22, RBM28, RBM39, RBX1, RCC1, RCC2, RCE1, RCL1, RCN2, RCOR1, RCOR3, RDX, RECQL, REL, RELA, REPS1, RER1, RFC1, RFC2, RFC3, RFC4, RFC5, RFTN1, RHOC, RHOT1, RICTOR, RIF1, RING1, RINT1, RIOK1, RIOK2, RIOX2, RIPK1, RIPK3, RMND5A, RNASEH2A, RNASEH2B, RNASEH2C, RNASEL, RNF181, RNF2, RNF20, RNF213, RNF40, RNGTT, RNH1, RO60, ROCK2, RP2, RPA1, RPA2, RPA3, RPAP3, RPL10, RPL10A, RPL12, RPL18A, RPL30, RPL6, RPL7, RPLP0, RPLP2, RPN1, RPN2, RPP30, RPP38, RPRD1B, RPS11, RPS12, RPS13, RPS15A, RPS19, RPS27A, RPS3A, RPS4X, RPS5, RPS6, RPS6KA1, RPS6KA3, RPS6KA4, RPS6KA5, RPS6KB1, RPS8, RPSA, RPTOR, RRAGA, RRAGB, RRAGD, RRAS2, RRBP1, RREB1, RRM1, RRP12, RRP1B, RRP9, RSF1, RSU1, RTCB, RTF1, RTRAF, RUSF1, RUVBL1, RUVBL2, RWDD1, RWDD4, S100A9, SAAL1, SACK1G, SACM1L, SAE1, SAFB, SAMM50, SAP18, SAP30, SAP30BP, SAR1B, SART3, SASH3, SATB1, SBNO1, SCAI, SCD, SCFD2, SCPEP1, SCRN1, SDF2L1, SDF4, SDHA, SEC13, SEC22B, SEC23A, SEC23B, SEC23IP, SEC24A, SEC24B, SEC24C, SEC24D, SEC31A, SEC61A1, SEC63, SEH1L, SEL1L, SELENOF, SEPSECS, SEPTIN1, SEPTIN11, SEPTIN6, SEPTIN7, SEPTIN8, SEPTIN9, SERBP1, SERPINB12, SERPINB3, SERPINB8, SET, SETD7, SF3A1, SF3A2, SF3A3, SF3B1, SF3B2, SF3B3, SF3B4, SF3B6, SFPQ, SFSWAP, SFXN1, SFXN3, SGK3, SGTA, SHCBP1, SHMT1, SHMT2, SIK2, SIK3, SIN3A, SKA2, SKAP1, SKIC3, SKIC8, SKP1, SLC16A1, SLC1A5, SLC25A1, SLC25A10, SLC25A11, SLC25A12, SLC25A17, SLC25A19, SLC25A22, SLC25A25, SLC25A3, SLC25A4, SLC25A40, SLC25A5, SLC25A6, SLC27A4, SLC2A1, SLC35B2, SLC3A2, SLC4A1AP, SLC7A5, SLFN5, SLIRP, SLK, SMARCA4, SMARCA5, SMARCAD1, SMARCB1, SMARCC1, SMARCC2, SMARCD1, SMARCD2, SMARCE1, SMC1A, SMC2, SMC3, SMC4, SMC5, SMC6, SMCHD1, SMG7, SMS, SMU1, SMYD5, SNAP23, SNAPIN, SND1, SNF8, SNRK, SNRNP200, SNRNP40, SNRNP70, SNRPB, SNRPB2, SNRPC, SNRPD1, SNRPD2, SNRPD3, SNRPE, SNRPF, SNRPG, SNU13, SNW1, SNX1, SNX5, SNX6, SOAT1, SOD1, SON, SORL1, SORT1, SPAG9, SPC25, SPCS2, SPOP, SPOUT1, SPTAN1, SPTBN1, SPTBN2, SPTLC1, SPTLC2, SQOR, SRC, SRCAP, SRP14, SRP19, SRP54, SRP68, SRP72, SRP9, SRPK1, SRPK2, SRPRB, SRRT, SRSF1, SRSF10, SRSF3, SRSF5, SRSF6, SSB, SSBP1, SSR1, SSR3, SSR4, SSU72, ST13, STAG2, STAT1, STAT3, STIM1, STIP1, STK10, STK16, STK17A, STK26, STK3, STK33, STK35, STK38, STK38L, STK39, STK4, STMN1, STOML2, STRADA, STRAP, STRN, STT3A, STT3B, STXBP3, SUB1, SUCLA2, SUCLG1, SUCLG2, SUDS3, SUGP1, SUGT1, SUMO1, SUMO2, SUN1, SUN2, SUPT16H, SUPT6H, SURF1, SURF4, SUZ12, SV2A, SWAP70, SYMPK, SYNCRIP, SYNE2, TAF1A, TAF1B, TAF5, TAF5L, TAF6, TALDO1, TAOK1, TAOK2, TAOK3, TAP1, TAP2, TARDBP, TARS1, TASOR, TBC1D1, TBC1D15, TBC1D7, TBCD, TBK1, TBKBP1, TBL1XR1, TBL3, TBP, TBPL1, TCEA1, TCERG1, TCF12, TCOF1, TCP1, TCP11L1, TEC, TECR, TELO2, TENT5C, TERF2, TERF2IP, TESK1, TESK2, TEX264, TFG, TFRC, TGFBR1, TGFBR2, TGM3, THAP12, THEMIS, THOC1, THOC2, THOC3, THOC6, THOC7, THOP1, THRAP3, THUMPD3, TIFA, TIMELESS, TIMM10, TIMM21, TIMM23, TIMM44, TIMM50, TIMM8B, TIMM9, TIMMDC1, TIPRL, TKT, TLE3, TLE5, TLK1, TLK2, TLN1, TM9SF2, TM9SF3, TMED10, TMED2, TMED3, TMED4, TMED5, TMED7, TMED8, TMED9, TMEM109, TMEM33, TMEM87A, TMPO, TMX1, TMX3, TMX4, TNK2, TNPO1, TNPO3, TOE1, TOMM40, TOMM5, TOMM70, TONSL, TOP1, TOP2A, TOP2B, TOR1AIP1, TP53RK, TPD52, TPI1, TPM1, TPM3, TPM4, TPP1, TPP2, TPR, TPRKB, TPT1, TRA2B, TRAF2, TRAF3IP3, TRAF6, TRAP1, TRAPPC13, TRAPPC2, TRAPPC3, TRAPPC4, TRAPPC5, TRAPPC8, TRIM26, TRIM27, TRIM28, TRIM33, TRIP11, TRIP13, TRIR, TRMT10C, TRMT112, TRMT6, TRMT61A, TRRAP, TSG101, TSLIG3B, TSN, TSNAX, TSR1, TTC1, TTC14, TTC17, TTC27, TTC33, TTK, TTLL12, TUBA1C, TUBB, TUBB2A, TUBB3, TUBB4A, TUBG1, TUBGCP2, TUBGCP3, TUFM, TWNK, TXK, TXLNA, TXN, TXNDC5, TXNL1, TXNL4A, TXNRD1, TYK2, TYMS, TYW3, U2AF2, U2SURP, UBA1, UBA2, UBA3, UBA5, UBA6, UBAC2, UBASH3B, UBE2K, UBE2O, UBE2Q1, UBE2R2, UBE2S, UBE3A, UBR1, UBR2, UBR4, UBR5, UBR7, UBTF, UCHL3, UCHL5, UCK2, UFD1, UFL1, UGGT1, UHRF1, ULK3, UNC13D, UNC45A, UPF1, UPF2, UPF3B, UQCRB, UQCRC1, UQCRC2, UQCRH, URB1, URB2, USO1, USP10, USP11, USP14, USP15, USP24, USP4, USP47, USP48, USP5, USP7, USP9X, UTP15, UTP20, UTP25, UTP4, UVRAG, VAC14, VARS1, VARS2, VAT1, VAV1, VAV3, VBP1, VCP, VDAC1, VDAC2, VDAC3, VIRMA, VKORC1, VPS13A, VPS13C, VPS16, VPS18, VPS25, VPS26A, VPS26B, VPS29, VPS33A, VPS35, VPS41, VPS4A, VPS4B, VPS50, VPS51, VPS53, VTI1A, VTN, VWA8, WAPL, WARS1, WAS, WASF2, WASHC3, WASHC4, WASHC5, WDHD1, WDR1, WDR11, WDR12, WDR18, WDR26, WDR3, WDR33, WDR37, WDR44, WDR45, WDR48, WDR5, WDR55, WDR6, WDR62, WDR7, WDR70, WDR75, WDR77, WDR82, WDR89, WEE1, WIZ, WRNIP1, WTAP, XAB2, XPNPEP1, XPO1, XPO4, XPO5, XPO7, XPOT, XRCC4, XRCC5, XRCC6, XRN1, XRN2, YARS1, YES1, YKT6, YME1L1, YWHAB, YWHAE, YWHAG, YWHAH, YWHAQ, YWHAZ, YY1, ZAP70, ZBTB11, ZC3H15, ZC3H18, ZCCHC7, ZMYM2, ZMYM4, ZNF121, ZNF207, ZNF217, ZNG1A, ZPR1, ZRANB2, ZW10, ZWINT, ZZEF1
Column: mmc1.xlsx-Jurkat_cells_2-gene_name

Paper: PMC12076712 (part 4 of 13)
